Paper: PMC12709837
Gene lists read by software from the paper's tables and supplementary files (Rummagene). Names were converted to human gene symbols, whatever the organism studied; row order is not kept.

Column: 10020_2025_1386_MOESM1_ESM.docx-0-Gene_symbol
Genes (20): PDK1, EP300, HK1, NOX4, NFE2L2, PDHA1, PFKM, LDHA, H6PD, SLC2A1, PGK1, NRP1, GAPDH, HK2, GLS, PKM, PDK2, SOD2, IL6, GLUD1

Column: 10020_2025_1386_MOESM2_ESM.xlsx-Sheet1-Supplementary_Table_2_Top_250_upregulated_DEGs_IPAH_vs_control_from_GSE113439
Genes (234): GFPT1, KIF23, WDR75, NSRP1, RNF6, DDX10, DNAJC21, MIER3, PNN, FAM133B, PJA2, DNAJB14, ZNF761, SMC3, SLC10A5, DNTTIP2, TOP2A, SHLD2, LARP7, ARID4A, RSL1D1, ATRX, IPO7, AKAP9, NBN, OPA1, ZNF644, ZNF117, RANBP2, SBNO1, RANBP6, ATAD2, ZC3H15, ZNF791, SLC7A2, ROCK1, SUPT16H, USP47, HNRNPA3, XRN1, CCDC186, CD163, RB1CC1, RBAK, ODF2L, LTV1, ZNF845, USP34, MTREX, ANLN, CFHR1, HNRNPH3, RNF19A, SLC7A11, HSP90AA1, PHF3, NUCLEOLIN, DIS3, FRK, MET, USP53, SPART, TANK, C5, IWS1, PYROXD1, SLTM, EEA1, FMO5, RLIM, RBBP8, CCP110, SLC4A1AP, TOP2B, CAND1, PNPLA8, BRWD3, ROCK2, THOC2, BAZ1A, DNAJC10, CLOCK, COPB1, CCDC59, ZNF28, TBK1, KRR1, EHF, AZI2, CCDC88A, USP16, BRCC3, SRFBP1, RIOK2, ANKRD36C, BLZF1, PHF20L1, TUT7, IPO5, ZNF654, SMC4, SMC6, SREK1, ZFC3H1, RAPGEF6, DHX36, SPDL1, GOLGB1, CREBRF, TOPBP1, PSMD1, FAM177A1, IQGAP2, ITPR2, NIPBL, HOOK1, RIOK1, ZNF91, PSME4, EPS8, FCHO2, FAM135A, CKAP2, ZC3H13, USO1, STK38L, TAX1BP1, FAM171B, USP8, PRPF40A, CFLAR, MAPK6, IDH1, PCM1, SCYL2, ANKRD36B, CEP170, DDX52, JMJD1C, ZGRF1, TOP1, CFI, MAP7D3, LAMA2, NUCB2, DLD, ABCE1, CFH, CDC5L, ACE2, TMF1, TBC1D15, SNX2, IBTK, BOD1L1, DNM1L, FXR1, TTC21B, FER, FMN1, GCC2, SPAG9, KIF5B, CHD9, TTC3, SLU7, CLIP1, IDE, EIF3A, ANGPTL1, OSBPL8, GOLGA4, DNAJC3, SHOC2, TPR, VPS13A, PPP1R12A, ZNF267, ECHDC1, HOOK3, PLS1, ITSN2, RPAP3, CEP350, EPRS1, GALNT1, ZNF277, RAD50, STAG2, CCDC141, ATP11B, SOCS4, NAA15, ITGB6, MECOM, KTN1, MIS18BP1, ZNF100, DIAPH2, USP15, POLR2B, ZRANB1, PIK3C2A, TTN, ANKRD12, TXLNG, TFEC, WRN, TWF1, ASCC3, KPNA4, AHCTF1, ZNF721, CHD2, ZNF189, BZW1, NOL8, CEP290, CHD1, ZNF799, FNBP1L, COPS2, ANKRD36, R3HCC1L, NOP58, WDR43, NEXN, SMC5, ZNF146, GEN1, LYSMD3, EIF5B, ZFX, ARMC8
